Paper: PMC12619910
Gene lists read by software from the paper's tables and supplementary files (Rummagene). Names were converted to human gene symbols, whatever the organism studied; row order is not kept.

Column: supplementary_bbaf606.pdf-1-Unnamed_0
Genes (19): AEBP1 CA12 COX6C CXCL14 FASN FN1 HSP90AB1 IFI27 KRT18 LGALS1 PDCD4 PGK1 PRDX1 S100A6 SCD SLC39A6 SLC7A2 SPP1 VSTM2A

Column: supplementary_bbaf606.pdf-3-Unnamed_0
Genes (20): ADORA2A C6orf141 CRISP3 DEGS2 ELF3 KRT19 LAPTM4B MGP MUC1 PLAAT4 RPS12 S100A13 S100A14 S100A16 S100G SLITRK6 TCEAL4 TMEM132A VTCN1 YPEL3
